Paper: PMC6235963
Gene lists read by software from the paper's tables and supplementary files (Rummagene). Names were converted to human gene symbols, whatever the organism studied; row order is not kept.

Column: 41598_2018_34907_MOESM1_ESM.docx-0-Gene
Caption: Supplementary Information
Genes (5): CD163, CD68, CD86, GAPDH, MRC1
